Paper: PMC10340511
Source: Rummagene, which extracts columns of genes from supplementary tables. Genes are given as human symbols even where the study used another organism, and not in the table's order.

Column: cancers-15-03437.pdf-3-Gene_Symbol
Genes (7): H3C3, H1-2, H1-5, H4C4, H1-4, H1-8, H2AC16
